Paper: PMC6238334
Gene lists read by software from the paper's tables and supplementary files (Rummagene). Names were converted to human gene symbols, whatever the organism studied; row order is not kept.

Column: 13104_2018_Article_3926.nxml--Variables
Caption: males and 30 (30.3%) females, participated in this study. Their mean age (SD) was 6**2**  Flowcytometry findings in CLL patientsCD45CD19CD20CD22CD23CD5CD79bFMC7KappaLamda
Genes (6): MS4A1, CD5, PTPRC, CD22, CD19, FCER2
